Paper: PMC4293805
Source: Rummagene, which extracts columns of genes from supplementary tables. Genes are given as human symbols even where the study used another organism, and not in the table's order.

Column: DM2014-792183.pdf-2-Marker
Genes (9): CD163, TIA1, CD4, MPO, CD68, IL17A, CD8A, NCAM1, CD274
